Gene lists read by software from the paper's tables and supplementary files (Rummagene). Names were converted to human gene symbols, whatever the organism studied; row order is not kept.

Genes (5): C3, C4A, C5, C6, C7
Column: frobt-11-1375515.nxml-TABLE_1-Considerations

Paper: PMC11317230
